Paper: PMC5517040 (part 20 of 40)
Gene lists read by software from the paper's tables and supplementary files (Rummagene). Names were converted to human gene symbols, whatever the organism studied; row order is not kept.

Column: pcbi.1005633.s011.xlsx-Table_S9-Unnamed_72
Caption: STAD in TCGA (Table 1), and 20 sDNBs were identified from these 20 samples (**S9 Table**)  The genes of sDNB of every sample in stage IIIB for STAD.(XLSX)  Click here for additional data file
Genes (10): ERGIC2, TBX20, IDO1, IGF2BP2, PRDM13, CCDC198, GALNTL6, MS4A6E, FNDC11, TBPL2

Column: pcbi.1005633.s011.xlsx-Table_S9-Unnamed_73
Caption: STAD in TCGA (Table 1), and 20 sDNBs were identified from these 20 samples (**S9 Table**)  The genes of sDNB of every sample in stage IIIB for STAD.(XLSX)  Click here for additional data file
Genes (12): MEX3A, ZNF544, TRIM71, ESM1, SIX1, TRIM72, WNT2, CCDC150, ALPP, H1-3, TMEM270, PIK3AP1

Column: pcbi.1005633.s011.xlsx-Table_S9-Unnamed_74
Caption: STAD in TCGA (Table 1), and 20 sDNBs were identified from these 20 samples (**S9 Table**)  The genes of sDNB of every sample in stage IIIB for STAD.(XLSX)  Click here for additional data file
Genes (17): POU2AF3, TMEM26, HES7, AFM, ALOX15, PRSS21, RTN4RL2, ABCA13, ALLC, FAP, OLFM2, LOX, NLRP5, APOA2, SP8, CDC5L, ZSCAN10

Column: pcbi.1005633.s011.xlsx-Table_S9-Unnamed_75
Caption: STAD in TCGA (Table 1), and 20 sDNBs were identified from these 20 samples (**S9 Table**)  The genes of sDNB of every sample in stage IIIB for STAD.(XLSX)  Click here for additional data file
Genes (14): GAL3ST2, SLCO1B3, IGF2BP1, MATN3, SAMD15, FCGR1A, LBP, NLRP5, RETNLB, MCM8, OR6S1, ANOS1, ZNF525, RFPL4B

Column: pcbi.1005633.s011.xlsx-Table_S9-Unnamed_76
Caption: STAD in TCGA (Table 1), and 20 sDNBs were identified from these 20 samples (**S9 Table**)  The genes of sDNB of every sample in stage IIIB for STAD.(XLSX)  Click here for additional data file
Genes (13): POU6F2, PIWIL3, PVR, MATN3, IDO1, PNPLA5, PTPRO, COCH, TBX4, EGR4, ZNF80, IGFL4, GABRD

Column: pcbi.1005633.s011.xlsx-Table_S9-Unnamed_77
Caption: STAD in TCGA (Table 1), and 20 sDNBs were identified from these 20 samples (**S9 Table**)  The genes of sDNB of every sample in stage IIIB for STAD.(XLSX)  Click here for additional data file
Genes (14): FAM217A, COL18A1, MSH2, SALL4, MMP11, LCE1B, CFAP47, COL10A1, BGN, ATXN2L, MORC4, CCDC77, GBP5, GNGT1

Column: pcbi.1005633.s011.xlsx-Table_S9-Unnamed_78
Caption: STAD in TCGA (Table 1), and 20 sDNBs were identified from these 20 samples (**S9 Table**)  The genes of sDNB of every sample in stage IIIB for STAD.(XLSX)  Click here for additional data file
Genes (13): MELTF, POLH, NPPB, COL1A1, FAP, ZIC2, STRIP2, GCM1, ZAN, HAVCR1, SALL4, GAD1, SPATS2

Column: pcbi.1005633.s011.xlsx-Table_S9-Unnamed_79
Caption: STAD in TCGA (Table 1), and 20 sDNBs were identified from these 20 samples (**S9 Table**)  The genes of sDNB of every sample in stage IIIB for STAD.(XLSX)  Click here for additional data file
Genes (12): ELSPBP1, FOXC2, SCGB1C1, MYBPC1, TOPAZ1, VKORC1L1, NANOGNB, DCSTAMP, ASPNAT, TMEM145, PRR9, CCDC190

Column: pcbi.1005633.s011.xlsx-Table_S9-Unnamed_80
Caption: STAD in TCGA (Table 1), and 20 sDNBs were identified from these 20 samples (**S9 Table**)  The genes of sDNB of every sample in stage IIIB for STAD.(XLSX)  Click here for additional data file
Genes (15): BAMBI, IAPP, PLEKHG4B, NOTCH4, LMX1B, TCF23, C4BPA, MYMK, LEP, CILP2, FOXD4L6, KIAA0930, FAM221A, LRRC15, OR6S1

Column: pcbi.1005633.s011.xlsx-Table_S9-Unnamed_81
Caption: STAD in TCGA (Table 1), and 20 sDNBs were identified from these 20 samples (**S9 Table**)  The genes of sDNB of every sample in stage IIIB for STAD.(XLSX)  Click here for additional data file
Genes (15): PRM2, SBK1, LHX9, OR9Q1, PFKFB1, MCM10, ADAM12, UBD, COL9A1, ESM1, HOXC10, SLC39A10, CFAP47, FIBCD1, FBXW12

Column: pcbi.1005633.s011.xlsx-Table_S9-Unnamed_82
Caption: STAD in TCGA (Table 1), and 20 sDNBs were identified from these 20 samples (**S9 Table**)  The genes of sDNB of every sample in stage IIIB for STAD.(XLSX)  Click here for additional data file
Genes (14): CXCL10, TM7SF3, ULBP1, CNGB3, MMP13, FOXS1, ATAD2, CRB2, TBX4, FAM131B, IGF2BP1, SLC39A8, FAM86B1, INTS13

Column: pcbi.1005633.s011.xlsx-Table_S9-Unnamed_84
Caption: STAD in TCGA (Table 1), and 20 sDNBs were identified from these 20 samples (**S9 Table**)  The genes of sDNB of every sample in stage IIIB for STAD.(XLSX)  Click here for additional data file
Genes (14): BCL6B, WNT2, BAAT, DHX34, NPSR1, ABCA12, CACNG8, GJD2, IFNE, SLC22A16, CXCL10, CDH6, COL1A1, ZNF761

Column: pcbi.1005633.s011.xlsx-Table_S9-Unnamed_85
Caption: STAD in TCGA (Table 1), and 20 sDNBs were identified from these 20 samples (**S9 Table**)  The genes of sDNB of every sample in stage IIIB for STAD.(XLSX)  Click here for additional data file
Genes (12): CHIT1, TBX4, CCDC166, CHRNA1, COL11A1, LMX1B, LHFPL3, FGF19, PRAMEF4, GABBR1, GRM5, TIMP1

Column: pcbi.1005633.s011.xlsx-Table_S9-Unnamed_86
Caption: STAD in TCGA (Table 1), and 20 sDNBs were identified from these 20 samples (**S9 Table**)  The genes of sDNB of every sample in stage IIIB for STAD.(XLSX)  Click here for additional data file
Genes (13): HOXC11, DNAJC5B, TM7SF3, ZNF716, HTRA4, ACBD7, EFCAB3, ZNF486, STRA6, GDPD5, SFRP4, IFNL1, GLI1

Column: pcbi.1005633.s011.xlsx-Table_S9-Unnamed_87
Caption: STAD in TCGA (Table 1), and 20 sDNBs were identified from these 20 samples (**S9 Table**)  The genes of sDNB of every sample in stage IIIB for STAD.(XLSX)  Click here for additional data file
Genes (15): PNMA5, TNNC1, CCDC198, MATN3, IGFL4, KISS1R, FAM131B, SDS, GTSF1, C4BPA, EPYC, PRKCG, FOXD4L6, COL6A6, SLC22A16

Column: pcbi.1005633.s011.xlsx-Table_S9-Unnamed_88
Caption: STAD in TCGA (Table 1), and 20 sDNBs were identified from these 20 samples (**S9 Table**)  The genes of sDNB of every sample in stage IIIB for STAD.(XLSX)  Click here for additional data file
Genes (16): HOXC10, CST1, C1QTNF6, GPR84, ATAT1, AQP2, FBXW12, OR6V1, OR11H4, ELOVL3, DLL3, CBLN4, CCSAP, PMEPA1, NPM2, NUP62CL

Column: pcbi.1005633.s011.xlsx-Table_S9-Unnamed_89
Caption: STAD in TCGA (Table 1), and 20 sDNBs were identified from these 20 samples (**S9 Table**)  The genes of sDNB of every sample in stage IIIB for STAD.(XLSX)  Click here for additional data file
Genes (10): SCN2A, RDH8, MELTF, USP38, CHST13, ITPR2, HMGA2, ADAMTS18, PMEPA1, POU5F1

Column: pcbi.1005633.s011.xlsx-Table_S9-Unnamed_90
Caption: STAD in TCGA (Table 1), and 20 sDNBs were identified from these 20 samples (**S9 Table**)  The genes of sDNB of every sample in stage IIIB for STAD.(XLSX)  Click here for additional data file
Genes (15): CSF2, PKMYT1, EPYC, LYPD4, PRKCG, KRAS, ZNF713, POLD3, SMOC1, OLR1, FBXO41, COL11A1, GMPS, LRRC15, IBSP

Column: pcbi.1005633.s011.xlsx-Table_S9-Unnamed_91
Caption: STAD in TCGA (Table 1), and 20 sDNBs were identified from these 20 samples (**S9 Table**)  The genes of sDNB of every sample in stage IIIB for STAD.(XLSX)  Click here for additional data file
Genes (13): CTHRC1, CRISP1, GABRD, EFEMP1, AMDHD1, CLSTN3, CATSPERB, SPATA46, KRAS, NEIL2, IGFN1, BCL7A, ALPP

Column: pcbi.1005633.s011.xlsx-Table_S9-Unnamed_92
Caption: STAD in TCGA (Table 1), and 20 sDNBs were identified from these 20 samples (**S9 Table**)  The genes of sDNB of every sample in stage IIIB for STAD.(XLSX)  Click here for additional data file
Genes (12): HECW1, FAM9B, IL27, TNMD, SLC7A13, ZBTB8B, PDCD2L, HTRA4, IFNB1, CD70, CST4, MMP11

Column: pcbi.1005633.s011.xlsx-Table_S9-Unnamed_93
Caption: STAD in TCGA (Table 1), and 20 sDNBs were identified from these 20 samples (**S9 Table**)  The genes of sDNB of every sample in stage IIIB for STAD.(XLSX)  Click here for additional data file
Genes (12): MMP11, ATP8B3, RHNO1, SPATA3, AQP2, AFM, CTHRC1, WFDC9, GABRB1, IFI6, POU3F3, COL6A6

Column: pcbi.1005633.s011.xlsx-Table_S9-Unnamed_94
Caption: STAD in TCGA (Table 1), and 20 sDNBs were identified from these 20 samples (**S9 Table**)  The genes of sDNB of every sample in stage IIIB for STAD.(XLSX)  Click here for additional data file
Genes (12): ZNF99, IBSP, COL22A1, OR13D1, CLDN6, CILP2, HHIPL2, C20orf202, WARS1, IFNL2, GABRP, HCAR1

Column: pcbi.1005633.s011.xlsx-Table_S9-Unnamed_95
Caption: STAD in TCGA (Table 1), and 20 sDNBs were identified from these 20 samples (**S9 Table**)  The genes of sDNB of every sample in stage IIIB for STAD.(XLSX)  Click here for additional data file
Genes (11): COL5A3, ZSCAN10, CST1, ADAM30, EN1, POTEF, DNAH2, MAGEA1, ZNF107, MELTF, P4HA3

Column: pcbi.1005633.s011.xlsx-Table_S9-Unnamed_96
Caption: STAD in TCGA (Table 1), and 20 sDNBs were identified from these 20 samples (**S9 Table**)  The genes of sDNB of every sample in stage IIIB for STAD.(XLSX)  Click here for additional data file
Genes (15): CADPS, CFHR2, HOXD11, PLIN1, NEB, HAVCR1, AKAP5, PTH2R, DCAF4L2, H1-6, BAAT, SULF1, NLRP13, LHX1, ARSI

Column: pcbi.1005633.s011.xlsx-Table_S9-Unnamed_97
Caption: STAD in TCGA (Table 1), and 20 sDNBs were identified from these 20 samples (**S9 Table**)  The genes of sDNB of every sample in stage IIIB for STAD.(XLSX)  Click here for additional data file
Genes (14): RIF1, P4HA3, IFNB1, FCGR1A, SLCO1B1, EFCAB3, CD300LG, NUP107, LBP, WNT2, ZSCAN10, CBY2, OR1E2, ETV5

Column: pcbi.1005633.s011.xlsx-Table_S9-Unnamed_98
Caption: STAD in TCGA (Table 1), and 20 sDNBs were identified from these 20 samples (**S9 Table**)  The genes of sDNB of every sample in stage IIIB for STAD.(XLSX)  Click here for additional data file
Genes (17): KIF24, MMP7, KIF26B, CGAS, KRT17, ALPG, OC90, PRAME, ADAMTS20, SLC11A1, RHEBL1, WFDC10A, NGF, BPI, STRA8, CTHRC1, USP26

Column: pcbi.1005633.s011.xlsx-Table_S9-Unnamed_99
Caption: STAD in TCGA (Table 1), and 20 sDNBs were identified from these 20 samples (**S9 Table**)  The genes of sDNB of every sample in stage IIIB for STAD.(XLSX)  Click here for additional data file
Genes (14): CHRNB3, FGF19, ESM1, COL11A1, TRAP1, FCGR3A, ELFN1, COL10A1, CST1, IGFBP1, MMP13, ERVV-2, CORIN, NIPA1

Column: pcbi.1005633.s011.xlsx-Table_S9-Unnamed_100
Caption: STAD in TCGA (Table 1), and 20 sDNBs were identified from these 20 samples (**S9 Table**)  The genes of sDNB of every sample in stage IIIB for STAD.(XLSX)  Click here for additional data file
Genes (15): THRSP, TERT, MEX3D, IFNB1, DMBX1, COL10A1, ZAR1, HLA-DOA, PPM1H, KCTD19, CXCL11, MS4A6E, CPXM1, PRAMEF4, HAPLN3

Column: pcbi.1005633.s011.xlsx-Table_S9-Unnamed_101
Caption: STAD in TCGA (Table 1), and 20 sDNBs were identified from these 20 samples (**S9 Table**)  The genes of sDNB of every sample in stage IIIB for STAD.(XLSX)  Click here for additional data file
Genes (15): WNT8B, WT1, MAGEA10, NEK2, SP8, ADAMTS14, DEFB118, KLHL4, BTBD16, ELFN2, LSG1, STRA6, CXCL5, BMP1, MET

Column: pcbi.1005633.s011.xlsx-Table_S9-Unnamed_102
Caption: STAD in TCGA (Table 1), and 20 sDNBs were identified from these 20 samples (**S9 Table**)  The genes of sDNB of every sample in stage IIIB for STAD.(XLSX)  Click here for additional data file
Genes (14): PIEZO2, NOX1, DUXA, PAGE4, LAMP3, IFI44, ITGBL1, COL9A1, CCL26, TRIM17, IKBIP, TMC3, B4GALNT4, LYPD4

Column: pcbi.1005633.s011.xlsx-Table_S9-Unnamed_103
Caption: STAD in TCGA (Table 1), and 20 sDNBs were identified from these 20 samples (**S9 Table**)  The genes of sDNB of every sample in stage IIIB for STAD.(XLSX)  Click here for additional data file
Genes (15): MCM10, GPR139, AKR1C8, CFAP47, ZNF683, GABBR1, USP29, PTH2R, ADAMTS20, TECRL, IBSP, SINHCAF, ERBB2, C1QTNF8, RIPPLY3

Column: pcbi.1005633.s011.xlsx-Table_S9-Unnamed_104
Caption: STAD in TCGA (Table 1), and 20 sDNBs were identified from these 20 samples (**S9 Table**)  The genes of sDNB of every sample in stage IIIB for STAD.(XLSX)  Click here for additional data file
Genes (15): DCLK3, C1QTNF6, SPON2, CCL3, NGFR, OR2AG1, IGFL3, NUP58, COL9A3, DLGAP1, GAD1, FLT1, INHBA, IFNL3, CLEC11A

Column: pcbi.1005633.s011.xlsx-Table_S9-Unnamed_105
Caption: STAD in TCGA (Table 1), and 20 sDNBs were identified from these 20 samples (**S9 Table**)  The genes of sDNB of every sample in stage IIIB for STAD.(XLSX)  Click here for additional data file
Genes (15): ATP8B3, GAL3ST2, IGFL3, KRTAP5-1, LEFTY1, PIWIL1, TEX38, PTPRO, FBXO47, COL10A1, HHEX, ZIC5, CXCL9, NPR3, CGB5

Column: pcbi.1005633.s011.xlsx-Table_S9-Unnamed_106
Caption: STAD in TCGA (Table 1), and 20 sDNBs were identified from these 20 samples (**S9 Table**)  The genes of sDNB of every sample in stage IIIB for STAD.(XLSX)  Click here for additional data file
Genes (11): CHI3L1, RNF207, NWD2, KCNIP2, LRRC10, IFNL3, GUCA1A, MYOM3, CD14, LRP2, AHSG

Column: pcbi.1005633.s011.xlsx-Table_S9-Unnamed_107
Caption: STAD in TCGA (Table 1), and 20 sDNBs were identified from these 20 samples (**S9 Table**)  The genes of sDNB of every sample in stage IIIB for STAD.(XLSX)  Click here for additional data file
Genes (16): GRM4, GAL3ST3, H2BC11, MGAT5B, TIE1, HAVCR1, ADAM12, TRAM1, MMP3, KIR2DL1, NTS, TRMT6, ALDH1A2, OR10G3, PLA1A, MICB

Column: pcbi.1005633.s011.xlsx-Table_S9-Unnamed_108
Caption: STAD in TCGA (Table 1), and 20 sDNBs were identified from these 20 samples (**S9 Table**)  The genes of sDNB of every sample in stage IIIB for STAD.(XLSX)  Click here for additional data file
Genes (15): MUC12, LGALS12, GBP7, ADAM18, HOXC11, POLR1G, CXorf65, BIRC7, SLC15A5, NGFR, IQUB, KRT9, DLL3, HAMP, FSTL4

Column: pcbi.1005633.s011.xlsx-Table_S9-Unnamed_109
Caption: STAD in TCGA (Table 1), and 20 sDNBs were identified from these 20 samples (**S9 Table**)  The genes of sDNB of every sample in stage IIIB for STAD.(XLSX)  Click here for additional data file
Genes (14): HP, FCGR3A, F5, SERPINH1, POTEE, WDR97, CILP2, DCX, VCAN, COL11A1, MELTF, OLIG3, COL3A1, CSGALNACT1

Column: pcbi.1005633.s011.xlsx-Table_S9-Unnamed_110
Caption: STAD in TCGA (Table 1), and 20 sDNBs were identified from these 20 samples (**S9 Table**)  The genes of sDNB of every sample in stage IIIB for STAD.(XLSX)  Click here for additional data file
Genes (15): HRG, COL1A2, APLN, AKAP5, OR7G1, SERPINF2, CYP27B1, PTPRQ, TBC1D31, ZNF114, FOXS1, PLEKHG4, COL10A1, FAM167A, STIP1

Column: pcbi.1005633.s011.xlsx-Table_S9-Unnamed_111
Caption: STAD in TCGA (Table 1), and 20 sDNBs were identified from these 20 samples (**S9 Table**)  The genes of sDNB of every sample in stage IIIB for STAD.(XLSX)  Click here for additional data file
Genes (16): TNFSF11, RTEL1, FGF20, EN2, TEX19, CLEC19A, ALPP, POTEF, C4BPA, TIMM50, CBY2, KIAA1210, ZIC5, HMGA2, ATP13A3, EFCAB3

Column: pcbi.1005633.s011.xlsx-Table_S9-Unnamed_112
Caption: STAD in TCGA (Table 1), and 20 sDNBs were identified from these 20 samples (**S9 Table**)  The genes of sDNB of every sample in stage IIIB for STAD.(XLSX)  Click here for additional data file
Genes (13): MED1, PROZ, COL1A1, TBX15, PAX3, NLRP13, TNFRSF6B, ADAM12, CTHRC1, PSG7, CLPSL1, RUMY1, FOXE3

Column: pcbi.1005633.s011.xlsx-Table_S9-Unnamed_113
Caption: STAD in TCGA (Table 1), and 20 sDNBs were identified from these 20 samples (**S9 Table**)  The genes of sDNB of every sample in stage IIIB for STAD.(XLSX)  Click here for additional data file
Genes (14): MYL1, FAP, SENP2, ADAMTS20, MFAP2, TAFA3, HOXC10, KCNK15, FOXB1, ZNF80, SERPINA9, TAAR5, CFAP161, OR10G3

Column: pcbi.1005633.s011.xlsx-Table_S9-Unnamed_114
Caption: STAD in TCGA (Table 1), and 20 sDNBs were identified from these 20 samples (**S9 Table**)  The genes of sDNB of every sample in stage IIIB for STAD.(XLSX)  Click here for additional data file
Genes (14): VGF, ALPG, MMP23B, ELFN2, RFC4, C1QTNF6, CEMIP, ADAMTS2, SLC22A11, NHS, TDRD9, CSF2, NUP107, HP

Column: pcbi.1005633.s011.xlsx-Table_S9-Unnamed_115
Caption: STAD in TCGA (Table 1), and 20 sDNBs were identified from these 20 samples (**S9 Table**)  The genes of sDNB of every sample in stage IIIB for STAD.(XLSX)  Click here for additional data file
Genes (15): HOXC8, CCL18, NLRP5, ULBP1, KDM5A, ESM1, HOXD1, PRM2, PI15, MMP10, GABRD, GRM8, XKR5, SERPINA6, BAAT

Column: pcbi.1005633.s011.xlsx-Table_S9-Unnamed_116
Caption: STAD in TCGA (Table 1), and 20 sDNBs were identified from these 20 samples (**S9 Table**)  The genes of sDNB of every sample in stage IIIB for STAD.(XLSX)  Click here for additional data file
Genes (11): C1QTNF6, PUS7, PRAME, TIGD4, CHIT1, EPYC, ALX4, LIPC, INHBA, CST1, IKZF3

Column: pcbi.1005633.s011.xlsx-Table_S9-Unnamed_117
Caption: STAD in TCGA (Table 1), and 20 sDNBs were identified from these 20 samples (**S9 Table**)  The genes of sDNB of every sample in stage IIIB for STAD.(XLSX)  Click here for additional data file
Genes (12): KIF26B, CYP17A1, C2CD4A, CHST1, SBK1, PLA2G7, VSTM2L, BRCA1, XIRP1, CCT6A, MFAP2, OR11A1

Column: pcbi.1005633.s011.xlsx-Table_S9-Unnamed_118
Caption: STAD in TCGA (Table 1), and 20 sDNBs were identified from these 20 samples (**S9 Table**)  The genes of sDNB of every sample in stage IIIB for STAD.(XLSX)  Click here for additional data file
Genes (10): PROK1, VAX1, TGM2, CXCL1, POTEE, LOXHD1, HHIPL2, STRA8, M1AP, POU5F1B

Column: pcbi.1005633.s011.xlsx-Table_S9-Unnamed_119
Caption: STAD in TCGA (Table 1), and 20 sDNBs were identified from these 20 samples (**S9 Table**)  The genes of sDNB of every sample in stage IIIB for STAD.(XLSX)  Click here for additional data file
Genes (13): PTGIS, FGB, ASB4, GJB7, ELFN2, PRKCG, HRC, ANK1, TM7SF3, STK32C, RNASE8, SPDYC, LAMC2

Column: pcbi.1005633.s011.xlsx-Table_S9-Unnamed_120
Caption: STAD in TCGA (Table 1), and 20 sDNBs were identified from these 20 samples (**S9 Table**)  The genes of sDNB of every sample in stage IIIB for STAD.(XLSX)  Click here for additional data file
Genes (13): IL13RA2, HORMAD2, GH2, PLEKHG4, WDR76, IGF2BP1, MCM3, CA5A, COL9A1, ALB, KIAA1210, VAX2, IGF2

Column: pcbi.1005633.s011.xlsx-Table_S9-Unnamed_121
Caption: STAD in TCGA (Table 1), and 20 sDNBs were identified from these 20 samples (**S9 Table**)  The genes of sDNB of every sample in stage IIIB for STAD.(XLSX)  Click here for additional data file
Genes (15): TNFSF11, BGN, KCNA6, FOXC2, UBD, MNS1, NXPE1, BIRC7, CACNG4, CPB2, ELFN2, ARRDC5, CD163, COL1A2, HOXC11

Column: pcbi.1005633.s011.xlsx-Table_S9-Unnamed_122
Caption: STAD in TCGA (Table 1), and 20 sDNBs were identified from these 20 samples (**S9 Table**)  The genes of sDNB of every sample in stage IIIB for STAD.(XLSX)  Click here for additional data file
Genes (14): KIF20A, FAM9C, ADIPOQ, IL25, KCNH8, EMX1, OR8S1, ITGA11, CFAP74, CHRNB3, GJA5, ZFP57, TKTL1, LYPD4

Column: pcbi.1005633.s011.xlsx-Table_S9-Unnamed_123
Caption: STAD in TCGA (Table 1), and 20 sDNBs were identified from these 20 samples (**S9 Table**)  The genes of sDNB of every sample in stage IIIB for STAD.(XLSX)  Click here for additional data file
Genes (12): NHLRC1, CCT2, CLEC6A, PSRC1, PRR23A, IL1R1, HOXC13, NFE2L3, FRMPD2, PAQR9, PRKCG, MMP8

Column: pcbi.1005633.s011.xlsx-Table_S9-Unnamed_124
Caption: STAD in TCGA (Table 1), and 20 sDNBs were identified from these 20 samples (**S9 Table**)  The genes of sDNB of every sample in stage IIIB for STAD.(XLSX)  Click here for additional data file
Genes (13): FGF19, GPR85, EN2, CEP41, MED12L, OR11H4, TAS2R41, HAPLN3, CADM1, KNTC1, CHST13, WDR62, ASB18

Column: pcbi.1005633.s011.xlsx-Table_S9-Unnamed_125
Caption: STAD in TCGA (Table 1), and 20 sDNBs were identified from these 20 samples (**S9 Table**)  The genes of sDNB of every sample in stage IIIB for STAD.(XLSX)  Click here for additional data file
Genes (9): FIGNL2, SLC17A2, SCN4A, MRC2, MEX3A, SLC39A10, RCL1, PRAMEF4, NRCAM

Column: pcbi.1005633.s011.xlsx-Table_S9-Unnamed_126
Caption: STAD in TCGA (Table 1), and 20 sDNBs were identified from these 20 samples (**S9 Table**)  The genes of sDNB of every sample in stage IIIB for STAD.(XLSX)  Click here for additional data file
Genes (10): SLC22A11, PKD1L3, VSTM2L, COL10A1, FBXO47, PRAM1, CLDN14, ADAMTS14, FIRRM, FSCN2

Column: pcbi.1005633.s011.xlsx-Table_S9-Unnamed_127
Caption: STAD in TCGA (Table 1), and 20 sDNBs were identified from these 20 samples (**S9 Table**)  The genes of sDNB of every sample in stage IIIB for STAD.(XLSX)  Click here for additional data file
Genes (11): USP17L2, IGFBP1, YEATS4, CHI3L1, PRG4, NELL1, XPO5, TRH, RAD21L1, DAOA, IBSP

Column: pcbi.1005633.s011.xlsx-Table_S9-Unnamed_128
Caption: STAD in TCGA (Table 1), and 20 sDNBs were identified from these 20 samples (**S9 Table**)  The genes of sDNB of every sample in stage IIIB for STAD.(XLSX)  Click here for additional data file
Genes (12): DNAH2, IL13RA2, HOXC9, SLAMF8, CA4, HHEX, OR11H2, PLAC1, ERFE, PGBD5, CXCL10, ECEL1

Column: pcbi.1005633.s011.xlsx-Table_S9-Unnamed_129
Caption: STAD in TCGA (Table 1), and 20 sDNBs were identified from these 20 samples (**S9 Table**)  The genes of sDNB of every sample in stage IIIB for STAD.(XLSX)  Click here for additional data file
Genes (10): SFRP4, RTEL1, ADAMTS20, SEMA5B, ATP2C1, MYO18B, NRCAM, DDX11, HK3, PCDHB3

Column: pcbi.1005633.s011.xlsx-Table_S9-Unnamed_130
Caption: STAD in TCGA (Table 1), and 20 sDNBs were identified from these 20 samples (**S9 Table**)  The genes of sDNB of every sample in stage IIIB for STAD.(XLSX)  Click here for additional data file
Genes (10): CENPF, TMEM63B, TGFBI, ADAM12, LILRB4, HSD3B1, VAX1, WNT2, FAP, UGT2B4

Column: pcbi.1005633.s011.xlsx-Table_S9-Unnamed_131
Caption: STAD in TCGA (Table 1), and 20 sDNBs were identified from these 20 samples (**S9 Table**)  The genes of sDNB of every sample in stage IIIB for STAD.(XLSX)  Click here for additional data file
Genes (10): PRAME, ZNF678, DRD1, E2F3, APOE, HAVCR2, STPG3, RNASE8, ANKRD45, CBLN4

Column: pcbi.1005633.s011.xlsx-Table_S9-Unnamed_132
Caption: STAD in TCGA (Table 1), and 20 sDNBs were identified from these 20 samples (**S9 Table**)  The genes of sDNB of every sample in stage IIIB for STAD.(XLSX)  Click here for additional data file
Genes (13): ADAM2, SSC4D, H1-6, FBXW12, CTCFL, PSG5, MATN3, WNT2, ITGAX, MS4A13, PRAME, AK8, CT83

Column: pcbi.1005633.s011.xlsx-Table_S9-Unnamed_133
Caption: STAD in TCGA (Table 1), and 20 sDNBs were identified from these 20 samples (**S9 Table**)  The genes of sDNB of every sample in stage IIIB for STAD.(XLSX)  Click here for additional data file
Genes (10): APLN, CXCL6, SLC15A5, CACNG6, LYZL2, LMX1B, AMH, SFRP4, HOXC12, TRIML1

Column: pcbi.1005633.s011.xlsx-Table_S9-Unnamed_134
Caption: STAD in TCGA (Table 1), and 20 sDNBs were identified from these 20 samples (**S9 Table**)  The genes of sDNB of every sample in stage IIIB for STAD.(XLSX)  Click here for additional data file
Genes (9): ACCSL, ANKRD33, PSME3, SP9, PLAG1, SPOCD1, ADAM12, DACT2, SYT13

Column: pcbi.1005633.s011.xlsx-Table_S9-Unnamed_135
Caption: STAD in TCGA (Table 1), and 20 sDNBs were identified from these 20 samples (**S9 Table**)  The genes of sDNB of every sample in stage IIIB for STAD.(XLSX)  Click here for additional data file
Genes (11): BRCA1, CACNG1, PAEP, TREML4, KCNH8, COMP, CCDC198, MYL7, PTPRQ, TRIML1, BICD1

Column: pcbi.1005633.s011.xlsx-Table_S9-Unnamed_136
Caption: STAD in TCGA (Table 1), and 20 sDNBs were identified from these 20 samples (**S9 Table**)  The genes of sDNB of every sample in stage IIIB for STAD.(XLSX)  Click here for additional data file
Genes (10): WT1, MET, RTL1, OR2S2, SERPINH1, COL11A1, GDF6, ADAM18, NLRP5, FRMD5

Column: pcbi.1005633.s011.xlsx-Table_S9-Unnamed_137
Caption: STAD in TCGA (Table 1), and 20 sDNBs were identified from these 20 samples (**S9 Table**)  The genes of sDNB of every sample in stage IIIB for STAD.(XLSX)  Click here for additional data file
Genes (9): FAM9B, TNFRSF11B, LCE1C, CEMIP, ADIPOQ, ACTL8, TNFRSF19, JPH3, TFPI2

Column: pcbi.1005633.s011.xlsx-Table_S9-Unnamed_138
Caption: STAD in TCGA (Table 1), and 20 sDNBs were identified from these 20 samples (**S9 Table**)  The genes of sDNB of every sample in stage IIIB for STAD.(XLSX)  Click here for additional data file
Genes (10): GUSB, SFRP2, CTNNB1, SP5, HOXC13, HOXC11, LYZL2, UTS2B, RFPL4B, SPON2

Column: pcbi.1005633.s011.xlsx-Table_S9-Unnamed_139
Caption: STAD in TCGA (Table 1), and 20 sDNBs were identified from these 20 samples (**S9 Table**)  The genes of sDNB of every sample in stage IIIB for STAD.(XLSX)  Click here for additional data file
Genes (11): TBX4, USP26, ADAM18, WT1, FAM178B, RTEL1, SERPINA5, ADAMTS2, FGB, CRISP1, IBSP

Column: pcbi.1005633.s011.xlsx-Table_S9-Unnamed_140
Caption: STAD in TCGA (Table 1), and 20 sDNBs were identified from these 20 samples (**S9 Table**)  The genes of sDNB of every sample in stage IIIB for STAD.(XLSX)  Click here for additional data file
Genes (12): TBX4, KRTAP4-1, SPATA3, XRCC2, SBK2, FEZF1, AKAP4, GAL3ST2, SLC9C2, LYZL2, NETO1, ZPLD1

Column: pcbi.1005633.s011.xlsx-Table_S9-Unnamed_141
Caption: STAD in TCGA (Table 1), and 20 sDNBs were identified from these 20 samples (**S9 Table**)  The genes of sDNB of every sample in stage IIIB for STAD.(XLSX)  Click here for additional data file
Genes (9): CNTN6, MEX3A, HOXD13, MMP12, DPYS, GPIHBP1, TOP2A, CDK6, XRCC2

Column: pcbi.1005633.s011.xlsx-Table_S9-Unnamed_142
Caption: STAD in TCGA (Table 1), and 20 sDNBs were identified from these 20 samples (**S9 Table**)  The genes of sDNB of every sample in stage IIIB for STAD.(XLSX)  Click here for additional data file
Genes (10): OR6V1, CACNB1, IFNE, TDRD1, GJB7, IGF1R, C4B, TCL1B, PLA2G2A, INHBA

Column: pcbi.1005633.s011.xlsx-Table_S9-Unnamed_143
Caption: STAD in TCGA (Table 1), and 20 sDNBs were identified from these 20 samples (**S9 Table**)  The genes of sDNB of every sample in stage IIIB for STAD.(XLSX)  Click here for additional data file
Genes (10): COMP, ZNF560, ATP11A, SPON2, PCDHB2, ADAMTS2, POTEE, TFAP2D, IKBIP, FOXM1

Column: pcbi.1005633.s011.xlsx-Table_S9-Unnamed_144
Caption: STAD in TCGA (Table 1), and 20 sDNBs were identified from these 20 samples (**S9 Table**)  The genes of sDNB of every sample in stage IIIB for STAD.(XLSX)  Click here for additional data file
Genes (10): ADAM12, BAMBI, VGLL3, FLRT2, CATSPER1, LEFTY1, PCED1B, WNT2, ZC3H11D, TAF1L

Column: pcbi.1005633.s011.xlsx-Table_S9-Unnamed_145
Caption: STAD in TCGA (Table 1), and 20 sDNBs were identified from these 20 samples (**S9 Table**)  The genes of sDNB of every sample in stage IIIB for STAD.(XLSX)  Click here for additional data file
Genes (8): CPSF6, FAM186B, ZFP42, TREM1, ESM1, GPX8, DNAH2, CYP19A1

Column: pcbi.1005633.s011.xlsx-Table_S9-Unnamed_146
Caption: STAD in TCGA (Table 1), and 20 sDNBs were identified from these 20 samples (**S9 Table**)  The genes of sDNB of every sample in stage IIIB for STAD.(XLSX)  Click here for additional data file
Genes (9): CYP19A1, COL10A1, RASGEF1A, TMSB15A, OR52B2, CALHM3, NLRP5, TNNI3, EFCAB10

Column: pcbi.1005633.s011.xlsx-Table_S9-Unnamed_147
Caption: STAD in TCGA (Table 1), and 20 sDNBs were identified from these 20 samples (**S9 Table**)  The genes of sDNB of every sample in stage IIIB for STAD.(XLSX)  Click here for additional data file
Genes (10): NEK5, ZSCAN10, SLC17A1, MAGEA4, CCDC141, MMP13, FBXL14, ELFN2, CHSY3, RFC5

Column: pcbi.1005633.s011.xlsx-Table_S9-Unnamed_148
Caption: STAD in TCGA (Table 1), and 20 sDNBs were identified from these 20 samples (**S9 Table**)  The genes of sDNB of every sample in stage IIIB for STAD.(XLSX)  Click here for additional data file
Genes (8): EN1, VASH2, SHOX2, PLPPR3, PRAME, C19orf47, MDGA2, EN2

Column: pcbi.1005633.s011.xlsx-Table_S9-Unnamed_149
Caption: STAD in TCGA (Table 1), and 20 sDNBs were identified from these 20 samples (**S9 Table**)  The genes of sDNB of every sample in stage IIIB for STAD.(XLSX)  Click here for additional data file
Genes (9): CFH, WASL, SULF1, CD300E, CEMIP, SLC35B2, GBX1, GLS2, NKX2-5

Column: pcbi.1005633.s011.xlsx-Table_S9-Unnamed_150
Caption: STAD in TCGA (Table 1), and 20 sDNBs were identified from these 20 samples (**S9 Table**)  The genes of sDNB of every sample in stage IIIB for STAD.(XLSX)  Click here for additional data file
Genes (10): ELSPBP1, APOM, ABCC4, FAM133A, GPR84, CSRP3, S100A4, IFNB1, PRSS21, MEOX2

Column: pcbi.1005633.s011.xlsx-Table_S9-Unnamed_151
Caption: STAD in TCGA (Table 1), and 20 sDNBs were identified from these 20 samples (**S9 Table**)  The genes of sDNB of every sample in stage IIIB for STAD.(XLSX)  Click here for additional data file
Genes (9): CHRNB3, CPT1C, ECEL1, CAMKV, C1QTNF6, ADAMTS2, GDF15, BASP1, ZNF473

Column: pcbi.1005633.s011.xlsx-Table_S9-Unnamed_152
Caption: STAD in TCGA (Table 1), and 20 sDNBs were identified from these 20 samples (**S9 Table**)  The genes of sDNB of every sample in stage IIIB for STAD.(XLSX)  Click here for additional data file
Genes (9): PLIN1, GRM8, ZIC5, CDK6, GPX8, IGF2BP1, PKHD1, DNA2, BPIFB4

Column: pcbi.1005633.s011.xlsx-Table_S9-Unnamed_153
Caption: STAD in TCGA (Table 1), and 20 sDNBs were identified from these 20 samples (**S9 Table**)  The genes of sDNB of every sample in stage IIIB for STAD.(XLSX)  Click here for additional data file
Genes (9): EBLN1, OR52H1, APLNR, DLX6, WNT7A, CDH23, KAT8, PSG9, DNASE1L2
